Paper: PMC12127526
Gene lists read by software from the paper's tables and supplementary files (Rummagene). Names were converted to human gene symbols, whatever the organism studied; row order is not kept.

Column: jir-18-6927.nxml-Table_1-Primer
Genes (6): CXCL1, GAPDH, IL17A, IL6, MMP3, TNFAIP3
